Gene lists read by software from the paper's tables and supplementary files (Rummagene). Names were converted to human gene symbols, whatever the organism studied; row order is not kept.

Genes (20): CCL2, CXCL8, CXCR4, GPR183, GPR84, HCK, HCLS1, IFNG, IL1B, IL6, IRF1, IRF7, IRF8, LYN, MMP3, MUC4, P2RY6, PTGS2, SOD2, STAT1
Column: 12903_2021_Article_1776.nxml--Label
Caption: interaction (PPI) network of enriched DEGs based on the String database (Fig. 10). Table **3**  The parameters of node in the PPI networkHLA-BIRF7HLA-FIFIT3OASLCXCL8OAS2MX1ISG15RSAD2IRF1PSMB8MX2CXCL1IRF8STAT1CXCL10C3AR1IFI35IFITM2IFITM1IFITM3ISG20ICAM1CCL4CXCR4CCR1FPR1CCR7CXCL9

Genes (30): C3AR1, CCL4, CCR1, CCR7, CXCL1, CXCL10, CXCL8, CXCL9, CXCR4, FPR1, HLA-B, HLA-F, ICAM1, IFI35, IFIT3, IFITM1, IFITM2, IFITM3, IRF1, IRF7, IRF8, ISG15, ISG20, MX1, MX2, OAS2, OASL, PSMB8, RSAD2, STAT1
Column: 12903_2021_Article_1776.nxml--Node

Paper: PMC8515754
